Paper: PMC5009326
Source: Rummagene, which extracts columns of genes from supplementary tables. Genes are given as human symbols even where the study used another organism, and not in the table's order.

Column: srep32583-s2.xls-Signature-Unnamed_1
Caption: Supplementary Table S1
Genes (104): SMC3 SLC25A42 ARPC4 UTP3 NEUROD2 LIPA GALNT13 ABHD12 C19orf44 ATXN7L2 TBC1D31 OSBPL6 SPRY1 CACNG2 TMEM74B PARP6 ERMAP CHKA CLPX PPP1R10 DCLRE1A TPST1 MRPS31 PRICKLE2 KGD4 LZTS1 UTP6 MACROH2A2 PDE4B ANK2 SLC7A6 FAM222B CBLN4 ACOT2 ELOA HLA-DPB1 MMP23B SPP1 CEP126 TSPOAP1 TUB ACSL1 EIF3C SNAP29 LARP6 MYL6B HLA-DPA1 NAALAD2 SPRED2 UBE3B FNDC5 EED VSIG10L HBA1 NEIL1 PKDCC SCYL1 CHERP TNNT1 AP3D1 LPXN POLR1G STAT1 PDZRN4 KDM5B NSDHL ATP5IF1 NUB1 BEGAIN SBF1 CD74 RIMS2 IFT43 ZNF16 STRBP PPIL1 RAPGEF6 LAMP2 DDX11 RTN4R JOSD1 NADSYN1 DIO2 SLC46A3 APOC1 PLXNA1 LAT TMEM9 IPPK SLAIN2 LMTK3 TTI1 ATF6 PHC1 AQP1 CNOT4 PLXDC1 PLCH2 TRANK1 GMPS GOLGA5 NOVA2 IK MIF4GD

Column: srep32583-s2.xls-Network-APOE44_Network
Caption: Supplementary Table S1
Genes (618): SUMO1 XRCC3 SMAD1 EIF4EBP1 TSG101 CAV1 RNPS1 SEMA3B RASL12 ITGB8 RASA1 HIF1A ESR1 HDAC6 EFEMP2 PFDN1 TP73 HDAC1 PQBP1 AURKB CHN1 EFNB2 RELA SF3A1 EIF2S2 MPP3 LAMC2 VIM CCL3L1 A2M HOXD12 ADAP1 PROX1 SMAD4 CRKL SLC2A1 GRM5 RBP1 N4BP2 HNF4A HNRNPC PITX2 CBY1 CREB3L3 HCFC1 CDH16 LIPE TYK2 PRRX1 RHPN2 NID1 WDR97 CSK TNFRSF1B GTF2F2 PRKCD CEBPB TGFB1 EIF6 CD44 RWDD3 PRAME GDI2 NEURL2 BCR COL2A1 EVL KCNIP2 IFFO1 AP2A1 CD3E KRT18 RPS6KA4 KIT PHC2 CD9 PTPN2 PSMA3 POLR2G MAGEA11 NRXN3 MAFG GADD45A NOTCH1 MAPT SMARCC1 PTPN11 RPS6KB1 PDGFRA NFKBIA PICK1 TRIM39 WAS NUMB SYTL4 TGFBR2 FN1 NME2 HES1 LEF1 MAP3K5 RHOG NKRF BCL3 JAK1 NRP2 CREBBP NGFR SAFB CCNE1 PACSIN2 MAP3K7 YWHAB PLSCR1 DYRK2 SNTA1 NTRK3 STX4 LRP1 COL9A2 SHPRH ARAF APC2 PSME1 SMC1A MYOG BAD COPS6 PTPRC ANKS3 CTNNBIP1 HIVEP3 CDK5 ANXA9 TP53 PCNA KIF23 RAB8A CYBA ARF6 APTX ACTB ETS1 COL17A1 ANTKMT GGA2 NOTCH4 PLCG2 XRCC6 HTRA2 TNC YWHAZ CEP70 FGF6 DTX2 CYBB CCR3 KAT2B KAT2A PGR MAP4K1 KCNJ12 GBP1 NRG1 TICAM2 RAB18 KLHL12 RAD51D RETN CDC42 APBA1 HIVEP1 SAA1 IGFBP4 VPS35 EMID1 TNFSF11 TARDBP RNF11 GAPDH KLHL42 CBLB LTA H1-5 POM121 KCNIP1 CASP8 NCOA3 CD247 BAK1 KIAA0319 HDAC3 CRP ZBTB16 RHOXF2 GRIN2A LIMK1 BAX YWHAQ SOS1 WHR1 ALB GGA1 CRK IGFBP7 PSME3 ZNF426 ZNF8 HNRNPUL1 NLGN3 HLA-DQB1 BARD1 BCL10 PRP4K BEGAIN PAK2 GRB2 GNPDA1 SF3A2 HIF1AN ATXN1 EGFR MAPK14 MITF ABHD16A IL6ST HLA-G RASGRF1 KDM1A ID4 VAV1 GAB2 CTNNA3 PRC1 FCGR2A FES MYC UBQLN4 PLCD4 CGN GGTLC1 IGF1R POLR2E LILRB2 NCAN MRE11 PSMC5 NFKB2 PFN2 LRP2 FGFR1 MAML3 LTBP3 TEK EPB41 FAM107A ZAP70 FNTA SIRT2 TRIM23 NRAS DDX17 CALM3 GAB1 PSEN1 PA2G4 RORA GTF2I SPHK1 NHERF1 IRF7 APBA3 UNC119 SKAP2 DDX56 PDGFRB RHBDF1 MAP7 TIMELESS MME TRPV4 SEMA4C HRAS AJAP1 GRIN3B PRSS23 ITGB3 INS MATK RAC2 RAPGEF1 CDX1 SRC SPOP BABAM2 MAP2K2 KIAA0408 CBL VEGFA FBXW7 AIP CTSD ITK SETDB1 RECQL4 SLC16A10 PPP2R5A SIAH1 PIK3R1 H1-1 EIF3I TJP2 GRID1 MAPK8 NCS1 SMAD9 LAT2 PEG3 MCM2 RPS2 CDK1 FOXO1 TPR PRKD1 KIF5B ADAMTS1 ESRRA STAT5A NCOA2 LDOC1 NRIP1 FGFR2 MET ELP1 MAPK12 OS9 IRS2 BEND5 STAT5B SNX1 NFKB1 UBB RAB5A NPM1 VIP ANXA2 USHBP1 DLG3 TDP2 RAB27A DAPP1 YWHAG MYRIP CD40 PHC1 LUC7L2 ASCC2 SLC2A2 CHN2 GOLM1 PRKCB HCK LCK CEBPG NAA38 GOLGA3 SOS2 PTPRH GGA3 PTPN12 DNAJC10 PTPRN2 RFLNA BRD7 ITGB1BP1 U2AF1 FGFR3 EEF1D GMFB GHR DAG1 MADCAM1 NDUFA6 SIN3A ZNF337 CCDC17 CEP63 NAP1L4 SYK ITGB1 SUMO2 STK16 GDF9 CSNK2A2 EHMT2 AR TALDO1 ADRB2 TNNT1 PDCD2 TP53BP2 CTLA4 F12 CRELD1 EPHA2 AFDN GTF3C4 CDK2 IGF1 AP2A2 FYN NTRK2 DPYSL2 RRM2B TBP GOPC AXL ATP5F1C PDPK1 DAB2 CDKN2B VASN XRN2 SPTBN4 ITGA2B LAMA1 DNAJB2 CIAO1 DLG1 MBD1 USP33 CALD1 HPCAL4 SPEN CHEK1 TJP1 DDX5 TIRAP HAUS2 SOX17 RND2 ALOX5 SOX1 FIBP BLM SIAH2 ASIC3 CUX1 EPS8 JAK2 UBC CD36 SKP2 ARFIP2 ERBB3 CDK5R1 CGA AKAP9 TINAGL1 SH3BP2 SHC1 FBL CHD1 FGR PDX1 ACVRL1 SEPTIN9 TCF25 COL26A1 ASIC2 SIRPA RET DUT SLC25A4 FCER1G ATP5MF CTNNB1 FLT4 TERT PRKCE FBLN2 EPHA3 DLL1 FGFBP1 NSFL1C NR3C1 GRM1 LYN PPP2R1B SYN1 TRAF6 DOCK2 CDK6 KRT1 CAMK2B RBM11 ADAM19 DCLRE1C EML1 QTRT1 EZH2 KLF13 IL16 CCDC85B DUSP7 HSPA5 CSRP3 EFNA5 CSF3R GPATCH8 CLIC4 MUC1 IRAK2 COXFA4L2 TGFBR1 MAPK1 APP PAG1 FXN TSC22D3 THBS1 CARM1 DDR1 ABL1 LAT GTF2H1 TUBG1 ABI3 RB1 CCDC91 H3-4 RRBP1 FXYD6 TGFA RPS6KA1 GLS2 MFN1 SMAD2 TNFRSF11A PXN DLGAP4 GRB7 PPL LIME1 EPOR EWSR1 FBF1 DUSP4 HTATSF1 PTPN22 CD22 CD19 LAD1 FCGR3A CTSB GFI1B WWP2 BAG6 TRAIP ACTG1 ARF3 CYLD MAFF ITGAV KAT7 WWP1 DCAF12 KHDRBS1 TNXB BLK TNK2 NOTCH3 AKT1 GP6 CFL1 TOMM20 KCNIP4 AKIRIN2 PMPCB CKS1B SPG21 ITSN2 CREB1 PLCG1 DAZAP2 INPPL1 EP300 EIF2B3 MED28 PTMA KCND2 NTRK1 ITGB5 GTF2E1 CDH5 SMS YWHAH PELP1 HLA-DQA2 LIF ATN1 RACGAP1 MYOC SPATC1 POLA1 ITGA6 PTPN6 SLC26A8 ILF3 MBP CHUK GRIN2D LINGO1 PTPRB CDK11A SH2B1 DSP PDLIM5

Column: srep32583-s4.xls-Astrocyte-Gene_symbol
Caption: Supplementary Table S3
Genes (1638): SLC9A9 XAB2 RHEB IL1RN EVA1B C1GALT1C1 DOCK9 NPL PHF8 PTCRA CD302 SIM2 GEMIN4 ZNF79 SIRT5 BEST3 ZNF572 ZNF827 RNF125 INO80D DDX28 SIPA1L3 SENP8 FARP1 FXYD3 IGSF6 CACNG8 CDC14A KIAA0586 DAB1 MAP2K5 LCP2 HARBI1 GRM2 OTP HERC1 PHC2 UBE3B ZDHHC24 GADD45GIP1 RFXAP MTHFD2 SCARA3 TH DRC12 RMI2 TAS1R1 MOCS1 SPAG11A FBXO24 DIPK2B PIK3R5 NUDT21 HMGA2 AZI2 CFB ABI2 CEMIP2 FNTB CTU2 TCF7L2 KRTAP1-5 MGP TRABD DHRSX KANK1 RBFA ICOSLG UBXN6 TMED7 BCORL1 IL17B NAV1 ABCC6 COL3A1 ICAM3 HRH4 ZNF3 SCTR G2E3 CD226 B4GALNT1 TDO2 RNF25 FGD2 HTR7 HRK CD163 APPBP2 HPGD FOXN4 ACTL6B BEND4 SAXO5 MARVELD2 MYNN ANXA11 PPHLN1 USF3 PADI4 CBX8 RORB EPHX4 SEMG1 RSPH4A ZNF839 ZFTRAF1 NEDD9 YES1 DMRT2 VEZT ZNF70 ARHGEF11 TEX12 GPR176 GLRB CELF2 ARHGEF26 FNDC7 SLC22A25 NFXL1 AVPR1A SLC6A14 HAS2 TAF5L ZNF607 TDP1 PARVB FCRL5 SLC35A2 MYO3B MAP3K20 UBXN4 FAM227B SPOUT1 INO80B IDH3B AANAT EEA1 PPP2R1B UBA7 RERE PCSK6 CASS4 TMEM11 TCF3 TRIM15 CHTF8 MYH7B TLR9 RAD51B SLC35E1 CDH19 HNF1A ERF RCOR1 SIRPB2 LY86 ADGRG4 CRB1 CRLS1 STX4 GH1 AP1M2 MAGEC3 EYA4 IDH2 FAM13A PSEN1 SERPINA1 ATXN7 FAM124A PALM2AKAP2 CFAP100 PLAAT2 COL6A1 TGS1 DPY19L1 MDM4 NFATC2 NOC4L MDP1 EGFR NLE1 HS3ST4 CWF19L1 EXO5 RGR SPOCK3 SP3 CLEC4F ARX EXT2 BACE2 ZNF286A EHD4 CFAP410 DPYSL4 RNF207 RET NAPB NCR1 ADAM11 PWWP2B SH2D3C ADCY8 ANKRD44 SERPINB4 ZNF846 GTF2H1 ARSF ZNF836 FKBP15 MTG1 XPNPEP3 KCNH5 DCBLD1 DHX36 METTL6 GABRA5 PTHLH GARIN1A SLC35F4 METTL26 TMEM41B SH2D1A HOXD13 MIXL1 RAB12 CTNNB1 PPP1R2 KLC4 EGR4 PBRM1 PRDM7 ZNF516 FLCN GRIPAP1 SFRP1 YIF1A BUB3 ABHD18 FBXO41 JARID2 RNF146 SLC7A8 SET CDC42BPG SKAP2 YIF1B COPB1 STK32A HIF3A TIGD1 DZIP1L NPHP3 ZFAND6 PEAR1 TP53RK PPARA CLTC SPATA2 PI15 SCAMP5 ACTN1 UNC5C DTNBP1 NPRL2 HERPUD2 FAM110B KMT2A ADCY10 GPR22 STRIP2 IRF4 TGFBR2 EXOSC1 PCDH7 ALOX12B MAGEA1 SENP5 COL12A1 COL10A1 TEX26 KDELR3 HSD17B4 FBXW10B SYNJ2 UBOX5 B3GALT1 TMEM86B ESR1 CEP162 OSGIN2 RAB11FIP4 GCDH FLT1 HDGFL3 REDIC1 DRC9 SLC13A2 TPM4 MPDU1 LITAF DYRK3 SLC39A5 INIP EXD3 P4HA3 KDM7A EFCAB13 SOCS3 EXOSC7 RPL7 CD300C ATAT1 IL23R RAB3IP RUNX1T1 IKBIP LCN12 LAMA3 TBX20 B3GNT5 ACSM2A M1AP IKZF1 PACSIN1 GATAD2A CARF TMC1 AHNAK MED23 GTSE1 C5orf47 ANKH SGCA OR5J2 ADAM15 ANKRD28 CFD BARX2 CLN8 FUT4 PSG4 TRIM29 EFNB3 PTK6 ZSCAN20 DPYSL3 NUMA1 CYRIA BCL2L12 PRMT1 MACC1 JHY TBC1D16 ATP11A TRPC5 GATAD1 TMIGD2 SERINC2 ZNF771 FBXO10 CACNG1 OOEP GPC3 FOXP1 ASXL2 TSPAN8 CCDC14 OR1F1 TRMT10A DNAJC12 TBC1D5 SCLT1 NGDN DLG3 TGM4 WRAP53 SLC13A4 NSD2 FBXW10 ADK RFC1 C21orf58 MAP2K7 LEPR CDV3 CTAGE1 GHRL BRCA2 NEU3 THEMIS2 SSC4D SERPINF2 TDRD10 LYG1 PLD4 CIITA FCGR1A OTULIN PCSK1 CLEC1A TARDBP TMEM259 OR2B3 TMEM154 SDHB COA1 TPM3 PRKN SOX3 DDO SLC66A3 NAPA KIAA2013 KCNQ4 GZMA ZDHHC22 TRIM5 RYR2 ULK4 USP7 FCN1 FRRS1L MEGF11 EXOSC3 CDS2 GINS2 SLC34A1 FCER1A ADAMTS8 LRRN4 KMT2D TEKT5 SART3 TRMT9B TSPAN2 GPR62 PGAP6 CALR ST3GAL1 CSRNP3 FUCA1 ACSL4 SEL1L3 CYB5R5 HYDIN KCTD15 SPATA3 SERPINE1 NSMCE4A FFAR4 SEH1L LRRC36 IFNAR1 HS6ST3 ZNF341 PIANP GRK6 CNBD2 MAGEC1 NT5C LAMP1 FLNA MAFK SELENOO FKBP2 MACROH2A1 SV2B DRC3 RTL10 SIGLEC5 ZYG11B THAP6 PSMD6 PPIH CPT1A P2RY13 SERPINB13 SCAF1 PLEC FUT9 RCE1 PSTPIP1 TFAM RNASE11 TRIM33 GPATCH2L LRRC34 PDPK1 VAV3 ZFYVE9 HORMAD1 GLOD5 ZNF222 ARHGAP23 IDE AKAP13 MPEG1 LRAT LGALS13 RAB3C METTL3 KLF3 LLGL1 PRIM2 ETS1 DYNLRB1 CACNG4 CDC25C NSUN4 SMG6 PPP1R3B TBC1D23 TBX3 RBP4 HEXD L3MBTL1 HRAS ST6GAL2 FGD3 C5AR1 MYBPC2 STEEP1 IL15RA MUC6 METTL16 ZNF71 FCSK TRPM4 SNX4 RPAIN RARS2 ACTRT3 PPP6R3 PDPN ANGPT2 FER1L5 USP22 HSPA1L KLHL34 GAL3ST1 BBS9 THAP2 MTUS1 AHCYL2 ILRUN GPC4 ELK4 CDK9 L2HGDH N4BP2L1 RREB1 TENT5C PRB3 CMTM3 KLHL21 SUZ12 MSI1 TRPV3 EFEMP1 AIMP1 IL34 TSFM MAPRE3 TRAT1 GFRA4 LCMT2 KYNU ZNF148 LRRIQ3 FEZ2 PRSS16 ITSN1 ADRA1A MEP1B DENND1B MAMDC2 VEGFC CTXND1 ZDHHC21 GUCA1B POLR2B SLC5A4 JMJD4 SLC30A4 PIK3C3 SACK1F ATXN1 ARSL MATN1 ATP11B LRPPRC BDKRB2 SLC34A2 HMBOX1 TPPP P3H2 CDH8 SIAE OR10A5 TSEN15 EPB41L2 MIGA1 TBX6 PRKAB1 TTC21A WDR35 TMPRSS11E BATF SRR NOC2L DGAT2 ESPNL PRSS37 GNAL OR2H1 RCC1L CLASP1 ATF6 CBFB TGFBI CLEC2D SLC41A2 FILIP1 PTGFRN LRRC27 RC3H2 EIF4G3 C1QTNF3 NSMAF FARSA WWC2 SLC25A40 PAIP2 TPGS1 SPAG11B DQX1 RGMA EYA1 SMURF1 PALLD NSUN6 SLC35E4 MAGEB18 TEX264 FLVCR1 CSGALNACT1 GTF3C3 CYS1 ZFPL1 PTP4A1 RBM17 B3GALT2 CCAR2 MSR1 MRPS18C TAF1B CSF2RA GBP3 DAPK2 ACTR6 ARL8A BEND6 DIXDC1 PAK1 UNC119B ITGAD FRMD4B VSIR LTBP2 TANK F10 GNG2 SCFD1 TRMT44 GNA13 MUC3A DST SULT1E1 HAP1 FNDC3B CD74 CPEB2 ESYT2 MGAT2 OST4 RHOT2 STK38 TSHZ2 SFTPB PTPRE NOVA1 PRKD1 SHLD1 GMFG LAPTM4B MAN1B1 PABPC1L TAT NR1H4 PLXDC2 GRHL3 SENP7 TSSK6 NFATC1 ZNF358 KNTC1 DBT AGK SLC16A7 RRP8 KCTD11 LNX2 C17orf100 WFDC11 FAM186A DBF4B PMEPA1 RERGL SLC22A7 ZNF585B CXCR5 UBAP2L RAC1 CSMD1 PTCD1 CATSPERE SPATA6L TMEM218 ELOA IRGM GPR31 TGIF2 FCHO2 RUBCN GML IL18 SLIT3 LMOD3 SCGB2A1 CHST3 ASF1A MAP3K7CL GAD1 AHI1 BIVM CELSR3 SMTN TGFBRAP1 NSDHL VASH1 RASSF8 TRIO LILRA6 KRT6A SMCR8 MED13L IGFN1 ALDH1L1 MYO16 UBE2S SAP18 BIRC7 GJB6 COMMD6 SLC44A2 ACP3 STX11 ZEB1 PAFAH1B3 ANAPC15 TFDP1 ADAMTSL1 SFXN4 ZNF527 ZC3HAV1 TRPT1 ZC3H4 TELO2 RLIM PREX2 AMDHD2 CEACAM1 MRS2 SNRPB2 VRK3 CEP19 IGFBPL1 SPRING1 RER1 NMNAT1 GCLM AURKAIP1 TULP1 MROH2B LRRC49 VN1R4 SQSTM1 ISY1 OR7D2 LDHD SLC22A24 CCDC39 PDE7B ITGB3 ZNF620 DTNB LZIC CARD8 WTAP ADAMTS13 GFUS RMC1 ARC GADL1 RFFL RFX4 LSS MYH3 ZNF277 BORCS5 CEP152 CXCL5 FABP3 UACA SPCS3 MMP7 ADAM28 PTK2 DENND5B ACSM5 SLC35D1 REPIN1 MED28 KIF1C FUBP1 MINK1 IDS OR1J2 NLRP3 RUFY2 SPESP1 AKAP9 SLC22A3 KNL1 GET3 HOMER3 PELO DORIP1 FBXW2 NOD2 RAMAC WDR33 SSPN F13A1 MRPL43 STAB2 DSG3 CLCA2 EML2 YKT6 TCN2 STOX2 MYO10 LYRM2 EREG TNFRSF8 DDX55 C2orf68 HS1BP3 ZNF821 FXR2 ZNF880 SLC35D2 ARL16 CCL21 FEZF2 RIMS2 NT5E KANSL3 FOLR2 ZNF17 TTC23 USP45 RSAD2 TRIM9 RUNX1 CD40 HTATSF1 CD2AP C8orf34 OGDH EPHB3 GBP6 FER MROH9 ZNF24 NFYA TNFRSF10C HSF5 SPG7 CHPF2 MYH6 KCNQ5 FBXO4 MR1 DYNC1H1 GLUD2 PTGDR2 EMP1 JMJD6 IL16 CCDC110 SLC3A1 FAAP20 C19orf33 CRIP3 DPPA4 BIRC3 CD1B SLC2A4RG PARD3B SESN3 HAS3 BICD2 KDM5B VDR GAGE1 DAPK1 RAB30 PMP22 TLE6 FMO1 CNTNAP2 HOATZ PIGN DSPP SEPSECS JAM3 NUBP1 NPEPPS CD24 APOF RAD54L PTPN11 EPO SLC48A1 FBP1 ISYNA1 GNG4 SEC14L2 PPTC7 EVI5 ZNF385B SYT8 ATG7 POLR3C ADRA2C DNAL4 SRRT SNAPC5 REN ATL3 DYRK1B CCSAP NIPSNAP1 KLRK1 RPL35A ZNF621 DPY19L2 MAPKAPK3 TMC8 PCDHB4 HAPLN1 PPM1A BLTP1 CCR2 AFF1 ZNF605 TINCR UMOD NCOR2 RNF24 TMEM239 ATP1A1 SLC2A5 POLR1F TASP1 CYP2D6 TNRC6C SLC7A1 CIRSR ANO6 U2SURP LSM14B HEXIM1 HEPH DUSP12 PPP3R2 KRT78 ARFGEF2 KCP HIPK3 CACNA1G WDR89 NDE1 CNTN1 BHLHE40 MIOS RENBP NKTR SDCCAG8 FOXP2 USP34 VPS35 IMPACT AK7 NAT16 CASP8 LRRC8C ZNF700 PEX6 PIAS4 PAGE5 ADGRF4 MAPK14 LUZP4 CCDC91 CYP2E1 IL17A LRP12 BCL2L1 SHPK RABGGTA CALD1 ZNF576 SUPT6H DDX51 IRAG1 TAF5 TRIM50 VWA1 B3GALNT2 MAGEA8 MYCN COL13A1 TMEM109 CA8 OPRM1 GJA10 SERPINC1 RAB14 CCDC169 CTAG2 TBCD ITIH5 PYY SRF PLAC8 PLAUR A2ML1 PRKAG2 ADCY1 TEX10 CCZ1B PWWP3B WIPF3 KCNK1 OR5H1 C2CD4C SOCS6 USP42 GAB1 GLS ZNF709 TWIST2 SMARCA4 WDR64 SMAD6 SSTR3 CALML3 FLT3LG CFAP210 OTOS CSF1R MYO7A NUBPL RHPN1 HELB CDC25A FGFR1OP2 UBALD1 SPI1 STING1 DBH IFT56 PIGG GNAS ENO1 GPATCH11 CASP2 ZC3H18 XPO7 MON1A STRN3 TSPAN12 CRIPT VPS13D PRTG LNPK SAV1 STK35 ITPR2 TNRC18 TRIB3 MYCBPAP SFTPA2 NOP16 NEUROG3 TRIM8 FGA BYSL ATP4B NDST4 CNOT1 GTPBP1 ACOT11 SS18 SNX20 CYP19A1 STPG1 SLC28A3 CDK5 CSN1S1 ZNF837 TUG1 SSU72 ZBTB26 RNF6 NGB AQP2 CGAS PHF21A XRCC5 RFX3 CNOT8 PIK3C2A CFLAR MMP15 TIMP3 LILRA4 DNTTIP1 DNASE1L2 TEF NPM1 TREX1 TMX3 WARS2 PDE6D ARFGEF1 OTUD4 POFUT4 NBR1 CCDC50 MMS19 KLHL20 ADAM20 TNPO2 SLC13A3 PHPT1 NCLN IL11 XYLB SLX4IP PHKG2 MECP2 KCNMB1 ARR3 HLA-B PRDM12 XAF1 EMC1 TM9SF4 AP2B1 TMEM106C GLYATL1 GCC1 AIRE FCAR MYO1D ENPP7 SUV39H2 SRGN RALGAPA1 MPI HSPA1A SUB1 SLC16A3 PTGR3 GOSR2 SERPINB10 MARVELD3 ZNF226 PCYT2 ALG2 PTGS1 RSPO2 ATM RSBN1 KIF22 PABIR1 CCDC22 ATP2A3 MSH3 CLN6 SLC12A1 MESD CDH1 ARHGEF7 CLEC12B AP4M1 CER1 BORA SNAP29 CLUH ANKEF1 STK4 CKLF ALDOB RINT1 TLR1 MFSD6 EFR3B CALU CST11 MBD2 DDX60L H2BC1 COMMD5 PAGR1 SYT9 RPRD1A PHF19 LILRA5 ZNF879 ESD ARL6IP6 ZKSCAN5 ATF6B TPCN1 STAT5B SAMSN1 NAV3 IGFBP5 ZBTB10 MDFIC CCDC174 ZNF707 RTP3 GPD1 TINAG DEUP1 INCENP KIF13A GNMT NT5C2 H3C12 AMER3 ADAMTS19 STAR CBX2 RXRG RAG1 KRT1 SLC24A1 PRSS23 PLCL2 C11orf96 GALR1 DNAJC27 NHLRC3 CIB4 HBEGF GZMM DAGLB MTARC1 ZSCAN2 RCOR3 SP140L NADSYN1 FMN2 AJUBA TRD C3orf38 ZNF672 SNRK PRKAR1A MAP2K2 PPIB POLR1B CALHM6 CDH23 LIG4 TMPRSS13 HAPSTR1 SMC1B RGS12 CCSER1 ONECUT2 BRD4 COG2 EBF1 PCDHGC5 SAMD5 ADAMTS6 SPTBN1 CNKSR3 LIFR PTCD2 ARNT BTNL9 ICOS SPPL2B SOBP TMEM143 REXO2 YTHDC2 SCML4 VSIG10 ADAMTS10 NSFL1C ZFAT ERBB4 GPATCH4 REXO1 MILR1 MLX KRTAP10-12 AICDA ATRNL1 CLDN19 UNC13D ANTXR2 SMAD4 HLA-DQB1 SNX1 COA3 PPFIBP2 FBXO33 ZNF75A IQSEC1 DEFB124 FAM120A SLC19A3 CEP128 CNPY3 MYEF2 CHML GTF2H4 BDNF HNRNPM FNBP1 FUT8 RPS7 DAXX ZNF81 ZNF747 KRT72 NID2 PAICS RIT1 ERGIC3 FKBP4 CHRM3 PCED1A CDHR1 TMEM106B MEPE EXOC3L1 YOD1 ACOX1 PIEZO2 ARRB1 SHROOM3 MMAA FAM81A SAE1 DUSP18 LZTS1 MTHFSD ERO1B SOX13 CYP1A2 RNF157 CHIC2 COL4A3 PAIP1 THUMPD3 RBPJL FOXA1 SCN8A SRGAP1 CYSLTR1 LARP4B LDLRAD4 HHIP WFS1 UGT2B28 PPP6C RPUSD3 KANK2 TAF15 RGS10 UNKL CD82 ACAD10 PLD1 KLLN DSE PLIN3 ABHD8 ZC3H11A GATM MRPL42 EXOC5 ARMC9 CCSER2 LRRC55 GLYAT ZNF560 CLCN2 EML1 LPCAT2 SNTB2 KHSRP DRD1 PRICKLE3 PIK3CA MYH14 SEMA5B RAB11FIP3 ING5 TVP23C FBXL18 ADAT1 BTBD2 KIF16B ARRDC3 RGS17 HAUS2 MYH13 TLCD2 CNPY2 CLDN7 VEPH1 MAPKAP1 ALG10 TCF12 CNOT2 TASOR2 DCLRE1C KANK3 CHIC1 UGGT1 SMIM13 MTFP1 RUFY1 CFAP73 DNAJC5B PRR11 CENPI SLAIN2 CRYZL1 MYO5B PHTF2 SLC52A3 POLR1E TRMT6 NDUFA5 TUBD1 CANT1 POLR3H BAZ1B SLC4A9 HSP90AB1 CCDC74B ZNF276 IMMP2L PCDHB6 MIMS2 SPART GTSF1L CENPU SAMD3 IDH1 SHC3 USB1 KRTAP4-6 TGIF1 RPS6KA6 STAMBP PLGLB2 CKAP5 RALA CHSY3 COL14A1 ABCF2 HLA-DOA UBASH3B RPP40 ZNF212 RPS26 PPP1R16B RBM14 C1QTNF2 DDX3Y DAPP1 GDF11 TRABD2A ANKRD16 H1-3 C1orf87 SNX19 PDE7A PHF11 GPX5 CDK14 SOX4 ATF7 RMDN2 RLIG1 TRIM42 ZNF182 BACE1 PROM1 GPR156 ORC4 DKK2 GEMIN8 ARSD ADAM12 NANOG TEN1 TRIM38 TRAPPC10 FBXO36 SLC29A2 ENTR1 STYK1 TENT2 ATP1B4 VWA3B ZMYM6 ABLIM2 ZNF398 SIGLEC7 SRSF3 LAMA2 OGFOD1 TOP1MT CCL4 ZMYM5 DCC AP1S2 SWAP70 ITGB4 LFNG GFM2 ZMYND11 GPR20 NAGLU CHTF18 TM9SF1 MRPS12 MARCHF7 C1S DIP2A TYMP CILK1 TRIM3 LRIG2 PIK3R2 RHOQ ROMO1 CIMIP2A NET1 POLR3K ZFY ETFBKMT HMG20B EPC1 SEMA3B ANOS1 ZNF12 GPR55 SEPTIN6 RAB40B RASA1 TRAF4 TBC1D8B ATP11C RRN3 FARS2 AQP4 HSPA12B BNC2 NUP88 INHBA DCTPP1 TMF1 RRP1 RALGPS2 CEP170 FBXO7 PRKAR2A PAPPA WDR18 NLGN1 KAZALD1 CLEC4D PDK4 FGF13 CCR6 CDC42EP2 FBXL8 NRG1 B4GALT1 NSUN7 AGFG2 DCAF1 PTPN23 PDAP1 ZNF93 GPR108 SAMD11

Column: srep32583-s3.xls-Signature-Molecular_Signature
Caption: Supplementary Table S2
Genes (52): PTP4A1 TRMT6 DCLK1 MFN2 NEK8 THEM4 CALY LLGL2 NAP1L2 CPNE4 DYNLL1 XRN2 MT1F GADD45A PID1 NUDT11 ISCU GCA ELMOD1 ZBED3 RECQL5 MT1G RFX2 MPC2 SLC14A1 RAB1A TBC1D20 TM2D2 SH2B3 ZCCHC12 CDO1 MEMO1 KLK7 ZNF706 DENND2B LRRC59 BCL2 LDHA FASTKD1 MEA1 AAMP PTRH2 MRPS24 TMEM97 MAP2K1 SZT2 SORCS3 NIT2 BLVRB PDE8B ANKMY2 ACTR1A

Column: srep32583-s3.xls-Network-Network
Caption: Supplementary Table S2
Genes (428): VPS37B PTPRC CDC42EP1 C1QTNF1 NKAP TP63 RAB4A PLG WBP1 NR2F2 UBE2I MDK TACC2 ACVR1 RAB3B APEX1 PFN2 SDC4 WEE1 HNF4A TEAD3 CENPA PRSS23 DTX2 NCOA1 HDAC1 NFIB MYF5 CCDC85B SIN3A CBX5 ABCB4 ABCB1 PKD2L1 ZCCHC10 PAK1 PTPN18 SLK DIXDC1 BIRC7 MAGEA11 ABCB11 XRN1 F8 VPS28 CTNNB1 MAP3K11 MAPK1 MYD88 ATP5F1A PNMA1 LUC7L2 F7 IGFBP7 IRF7 APBA2 SIRT2 DYNLL1 PSTPIP1 HIVEP2 NEK3 ACTR2 TARBP2 USHBP1 EZR TACC3 DTX3L EGFR DVL1 CCR1 YWHAG ACTB MAPK14 SIL1 DLG1 ECT2 KLHL20 PEX14 POU2F1 SNRNP40 ZBTB16 CCDC33 ATF7IP TOPBP1 HAX1 HDAC9 CALCOCO2 RFX3 HIP1 GFI1B KCNA3 SREK1 ATP5F1C BRCA1 MAPK13 IL1A NOC4L ADAP1 ARRB1 HNRNPM RPL4 MED10 DTX1 PPARA TEAD2 SMN1 TRIP12 NR1D2 ARPC4 TRPC4 PEX6 MYOT RUSC2 NOTCH2 HDAC5 PKD2 ACTN2 CTTN DOCK1 UBQLN1 KSR1 CRK TNNC1 HEY2 P4HB SYN2 NFIX CCIN CCDC88C ITCH GLCCI1 DLST HGS KCNK3 DPP4 CASP7 DDR1 MEF2B CDH1 RUVBL2 EPB41L3 VAV2 APAF1 XPO6 ITPRID2 NR4A3 FZD7 MFNG ELMO2 CCT5 FNTB SLC3A2 SNCA LTBP4 VCAN CDC7 TLR4 NLGN3 ACVR2A PHC1 WNT3A NOTCH3 JAG1 MDFI KRAS CCDC120 SSX2IP TNNT1 IGSF21 ACKR1 CCL18 BCL10 PNP PROX1 TFB2M AKT1 NFKB2 VGLL1 SDC1 MAP3K6 NFE2 CDK4 VPS37A CSNK1E RGS2 PRKCI MECP2 RCAN3 IGF1 PRTN3 ASCL1 MED8 CDK20 SCYL1 SERPINA1 RACK1 COIL NCK1 ST7 KLC1 ACTR1B TNNT2 MED31 WASF2 ACTA1 RFX2 MAGEB18 YWHAQ PPEF2 COL17A1 SYNJ2 CALM2 PEBP1 FLNA RIT2 LRP1 ATF1 TRIM37 ACVR1B BCLAF1 ARFGAP1 FOXO1 CDC37 PAX6 PAWR BAIAP2 GRK2 TRA DIAPH1 SHC2 IGFBP1 TLE4 TRADD GAST KAT2A FASLG CDC42 ALB TADA3 YAP1 MED20 NFATC3 EP300 CCR5 CDK5 PSMD10 DAZAP2 HOMER3 NOS1AP SUMO3 PSMD11 CALM1 NDFIP2 ILF3 SNAP25 FANCD2 GADD45A HNRNPA1 PPP2R5A SKI TGFB1 SIX3 UBQLN4 MARK4 TOPORS TP53 PPARG CDK9 GNMT CSNK1A1 STAT3 TEAD1 HSD17B4 PPARGC1B MCM3AP CRMP1 MYOG CALM3 TMSB4X VWA1 YWHAB PSME3 RAF1 MAGED1 ACTG1 CLSTN1 NEDD4 GPC3 RNF130 SYNCRIP PEX5 RBM4B TLR5 PLXNB3 HSF4 HOMER1 DLG4 ADCY5 ELOA2 BAAT BRAF FYN CP AXIN2 POFUT1 PRKACA PTEN LEMD3 PCBP2 SYNJ2BP KIF2A SVIL RNPS1 KLC2 CHUK HABP4 HMGB1 PIGR ELMO1 ADD1 GOLM1 SRC SGK3 TLX2 GNB2 PKIB DPPA2 TEAD4 NLRP4 RALBP1 MAP3K14 BIN1 MYF6 KIAA0513 TACC1 WDR33 EIF2AK2 FOS INHBA MYH7 RBPMS CREM USP1 ZHX2 ATXN7 DGKD IDE CHM ACVR2B A1CF RXRA NRXN2 COPS2 EIF3F CDK1 SMAD9 CDK14 DVL2 SYK SDCBP2 PLAT FABP3 MST1R TNNI3K DGKA TNNI3 MUTYH MRPS9 JAG2 VGLL2 ZHX1 PTPN1 ADAM17 NELL1 CCL5 ACTN1 CCR4 ID3 RFX1 RIPK1 KDM6A IQGAP2 YWHAH NDEL1 RNF11 MEF2A BCR PACS2 CDK2 LFNG CDC25C HSPA5 MAP2K1 PSTPIP2 PLD2 F3 MAPK3 SMARCB1 TADA2A PLCG1 CACNB4 SOCS3 NFIC NTRK3 NBN MAX CD79A SLC7A11 CBL MAP3K4 LSM5 PNKP RNF2 BAHCC1 CASP9 PLK1 EWSR1 NDUFV1 TBK1 SH3GL2 HSPG2 MAP3K5 NR0B1 FHL2 COL10A1 DTX3 LCK FTH1
